Paper: PMC13792401
Gene lists read by software from the paper's tables and supplementary files (Rummagene). Names were converted to human gene symbols, whatever the organism studied; row order is not kept.

Column: v1.xml-Additional_Table_1-Cytokine; v1.xml-Additional_Table_2-Cytokine
Genes (8): CALCA, CCL2, IL13, IL17A, IL2, IL5, IL6, IL9
